Paper: PMC4509999
Source: Rummagene, which extracts columns of genes from supplementary tables. Genes are given as human symbols even where the study used another organism, and not in the table's order.

Column: supp_gr.191452.115_Supplemental_Table_1.xlsx-ribo_efficient_sgRNA-731_efficient_sgRNAs_in_the_ribosomal_set; supp_gr.191452.115_Supplemental_Table_1.xlsx-ribo_inefficient_sgRNA-438_inefficient_sgRNAs_in_the_ribosomal_set
Caption: Supplemental Material
Genes (58): RPL10 RPL10A RPL11 RPL12 RPL13 RPL13A RPL14 RPL15 RPL17 RPL18 RPL18A RPL19 RPL21 RPL23 RPL23A RPL26 RPL27A RPL3 RPL30 RPL32 RPL34 RPL35 RPL36 RPL36A RPL36AL RPL37A RPL38 RPL4 RPL5 RPL6 RPL7 RPL7A RPL8 RPL9 RPS10 RPS11 RPS12 RPS13 RPS14 RPS15 RPS15A RPS16 RPS17 RPS18 RPS2 RPS20 RPS26 RPS27 RPS27A RPS29 RPS3 RPS3A RPS4X RPS5 RPS6 RPS7 RPS8 RPS9

Column: supp_gr.191452.115_Supplemental_Table_1.xlsx-non_ribo_efficient_sgRNA-617_efficient_sgRNAs_in_the_non-ribosomal_set
Caption: Supplemental Material
Genes (158): ACTR8 AIRIM ATG101 BCL2 BUB3 BUD31 BYSL C9orf78 CCT2 CCT4 CDAN1 CDC123 CDC16 CDK9 CENATAC CFAP20 CFL1 CKAP5 CLNS1A COPS6 CPSF1 CPSF4 CPSF6 CRCP DBR1 DCAF7 DDX39B DDX56 DHX15 DIMT1 DSN1 EFTUD2 EIF1AD EIF4A3 EIF6 ELL ELP4 ERCC2 EXOSC2 EXOSC4 FAM50A FEN1 GET1 GLRX5 GTF2A1 GTF2B GTF3C1 GTPBP4 HAUS1 HEATR1 HECTD1 HNRNPH1 HNRNPK HSPA5 HSPA9 IARS1 IPO13 IPO7 ISCU KAT5 LSM11 LYRM4 MASTL MCL1 MCM6 MED19 MED21 MED8 MIS18BP1 MMS22L MPHOSPH10 MYBL2 MYC NCAPG NCBP1 NIFK NIP7 NOP16 NUP188 OIP5 ORC6 PAFAH1B1 PCBP1 PCF11 PCNA PCNT PDS5A PFN1 PHB2 POLA2 POLR1B POLR2A POLR2C POLR2D POLR2E POLR2G POLR2I POLR2L POLR3H POLR3K PPAN PREB PRKDC PRPF6 PSMA5 PSMA6 PSMA7 PSMC3 PSMD11 PSMD2 PSMD4 PSMD6 PUF60 RAN RBM22 RMP64 RNF8 RPP21 RRP12 SAE1 SF3A3 SF3B3 SLC25A26 SLC7A6OS SMG6 SNAPC5 SNRNP200 SNRNP25 SOD1 SON SPOUT1 SRRM2 SRSF1 SRSF2 SRSF3 SSRP1 TEDC1 THAP1 THAP11 TIMELESS TINF2 TMEM258 TONSL TOP2A TPT1 TSEN34 TUBB TUBG1 TUBGCP4 TXNL4A UBR4 UHRF1 WDR74 WDR75 WDR82 WEE1 ZCRB1 ZKSCAN1

Column: supp_gr.191452.115_Supplemental_Table_1.xlsx-non_ribo_inefficient_sgRNA-237_inefficient_sgRNAs_in_the_non-ribosomal_set
Caption: Supplemental Material
Genes (127): ACTR8 ATG101 BCL2 BUB3 BUD31 BYSL C9orf78 CCT2 CDC16 CDK9 CFAP20 CFL1 CHD8 CKAP5 CLNS1A COPG1 CPSF4 CPSF6 CRCP DDX39B DDX56 DHX15 DSN1 EFTUD2 EIF1AD EIF6 ELL ELP4 ERCC2 EXOSC2 EXOSC4 FAM50A GET1 GLRX5 GTF2A1 GTPBP4 HAUS1 HEATR1 HNRNPH1 HNRNPK HSPA5 IARS1 IPO13 IPO7 ISCU LSM11 LYRM4 MASTL MCL1 MCM6 MED21 MED8 MIS18BP1 MMS22L MPHOSPH10 MYBL2 MYC NCAPG NCBP1 NIFK NIP7 NOP16 NUP188 OIP5 ORC6 PAFAH1B1 PCBP1 PCNA PCNT PDS5A PFN1 PHB2 POLR1B POLR2C POLR2E POLR2G POLR2L POLR3H POLR3K PPAN PREB PRKDC PRPF6 PSMA5 PSMA6 PSMA7 PSMC3 PSMD11 PSMD2 PSMD4 PUF60 RBM48 RNF8 RPP21 RRP12 SAE1 SF3A3 SF3B3 SNAPC5 SNRNP200 SNRNP25 SNX27 SOD1 SON SPOUT1 SRRM2 SRSF1 SRSF2 TEDC1 THAP1 TIMELESS TINF2 TMEM258 TOP2A TPT1 TSEN34 TUBB TUBG1 TUBGCP4 TXNL4A UBR4 UHRF1 WDR75 WDR82 WEE1 ZCRB1 ZKSCAN1

Column: supp_gr.191452.115_Supplemental_Table_1.xlsx-mESC_efficient_sgRNA-830_efficient_sgRNAs_in_the_mESC_set
Caption: Supplemental Material
Genes (301): ABT1 ACTB ACTL6A ALDOA ALG14 ALG2 ANAPC11 ARL2 ATP2A2 ATP5F1A ATP5F1C ATP5F1D ATP5MF ATP6V0D1 ATP6V1D AURKB BIRC5 BRD4 BUB1B BUB3 CCDC137 CCT2 CCT3 CCT4 CCT5 CCT7 CDC123 CDC26 CENPI CENPM CHMP2A CHMP3 CHMP4B CIAO2B CIAO3 CINP CKAP5 CLNS1A COPS5 COPS6 CRCP CSE1L DCTN6 DDB1 DDX18 DDX21 DDX27 DDX49 DDX54 DDX56 DKC1 DNA2 DNAAF5 DNAJC9 DNLZ DOHH DPAGT1 EEF2 EFTUD2 EIF2B1 EIF2B4 EIF2B5 EIF3C EIF3F EIF3I EIF5 EIF6 EMG1 EPRS1 EXOSC2 EXOSC3 FAM50A FARSA FDX2 FEN1 FNTA FNTB FTSJ3 FXN GEMIN6 GGPS1 GINS2 GINS4 GPN2 GPN3 GTF2B GTF3C4 GTPBP4 H2AC8 H2AZ1 H2BC11 H4C8 HARS1 HCFC1 HDAC3 HEATR1 HGS HJURP HNRNPK HSCB HSPA5 HSPA8 HSPA9 HYOU1 IARS1 IL6ST IMP3 IMP4 INTS11 ISCU KAT8 KIF18B LETM1 LONP1 LRR1 LSM3 MAK16 MCM2 MCM6 MCM7 MDM2 MED24 METAP1 NANOG NAPA NARS1 NCAPD2 NCOA3 NEDD1 NFS1 NGDN NHP2 NIP7 NLE1 NOC2L NOC4L NOP56 NRF1 NSMCE3 NUBP1 NUBP2 NUP214 OIP5 ORC3 ORC6 PAK1IP1 PCNA PDCD2L PES1 PFDN2 PFDN6 PHB2 PHF5A PITRM1 PKM PLK1 PMPCB POLD1 POLR1A POLR1C POLR1F POLR1G POLR2B POLR2D POLR2F POLR2J POLR3B POLR3E POP5 POU5F1 PPAN PPP1CB PPP1R10 PPP2R1A PPP4C PRIM1 PRIM2 PRPF3 PRPF38A PSMA1 PSMA2 PSMA4 PSMA6 PSMA7 PSMB4 PSMB5 PSMB6 PSMD1 PSMD14 PSMD2 PSMD3 PSMD4 PSMD6 PSMD8 PSMG4 PWP2 RABGGTA RACK1 RAD21 RAD51 RAD54L2 RAN RANBP2 RANGAP1 RBBP4 RCC1 RFC5 RIOK1 RNF20 RNPC3 RPA1 RPA2 RPF2 RPL10 RPL13A RPL18 RPL19 RPL23A RPL26 RPL29 RPL3 RPL32 RPL36A RPL4 RPL5 RPL6 RPL7L1 RPL8 RPLP0 RPLP2 RPP21 RPP30 RPS11 RPS12 RPS15 RPS18 RPS20 RPS29 RPS3 RPS3A RPS5 RPS7 RPS8 RRM1 RRM2 RRN3 RRP15 RRP9 SDAD1 SEC61A1 SF3A1 SF3B3 SF3B5 SFI1 SHQ1 SMC1A SMC3 SMU1 SNRNP200 SNRNP70 SNRPD3 SNRPE SNUPN SRFBP1 SRSF1 SRSF2 TAF2 TARDBP TARS1 TBCB TBL3 TCP1 TERF1 THG1L TINF2 TONSL TOP2A TRAPPC5 TRIAP1 TRMT61A TXN UBA1 UBA2 UBE2T UBTF UFD1 UTP15 UTP23 UTP4 VPS28 VPS72 WDR3 WDR43 WDR5 WDR55 WDR77 YARS1 YJU2 YKT6 ZBTB11 ZCCHC9

Column: supp_gr.191452.115_Supplemental_Table_1.xlsx-mESC_inefficient_sgRNA-234_inefficient_sgRNAs_in_the_mESC_set
Caption: Supplemental Material
Genes (158): ALG14 ALG2 ARL2 ATP2A2 ATP5F1A ATP5F1C ATP5F1D ATP5MF ATP6V0D1 ATP6V1D AURKB BIRC5 BRD4 BUB1B BUB3 CCDC137 CCT2 CCT5 CCT7 CDC123 CDC26 CENPI CHMP2A CHMP3 CHMP4B CIAO3 CINP CKAP5 COPS5 DCTN6 DDX18 DDX21 DDX49 DDX56 DKC1 DNA2 DOHH DPAGT1 EIF2B1 EIF2B5 EIF5 EIF6 EMG1 EXOSC2 FEN1 FNTA FTSJ3 GGPS1 GPN2 GTF3C4 H2AC8 HCFC1 HDAC3 HEATR1 HGS HJURP HNRNPK HSPA9 HYOU1 IARS1 IL6ST IMP3 INTS11 LETM1 LONP1 LRR1 LSM3 MAK16 MCM2 MCM6 MCM7 MDM2 MED24 NAPA NARS1 NCAPD2 NCOA3 NEDD1 NGDN NHP2 NIP7 NOC2L NSMCE3 NUBP1 NUBP2 NUP214 OIP5 ORC3 PAK1IP1 PHB2 PITRM1 PMPCB POLR1A POLR1G POLR3E PPP4C PRIM1 PRIM2 PRPF3 PRPF38A PSMA4 PSMA7 PSMB5 PSMB6 PSMD1 PSMD14 PSMD2 PSMD8 RABGGTA RAD21 RAD54L2 RANBP2 RBBP4 RNF20 RNPC3 RPA1 RPL13A RPL18 RPL32 RPL36A RPP21 RPP30 RPS11 RPS3 RPS3A RPS7 RRM1 RRN3 RRP9 SDAD1 SEC61A1 SF3A1 SF3B3 SFI1 SHQ1 SMC1A SMC3 SMU1 SNRNP200 SNRNP70 SNRPE SNUPN SRFBP1 TARS1 TCP1 TONSL TOP2A UBA2 UBE2T UFD1 UTP15 UTP23 UTP4 WDR5 WDR55 WDR77 ZBTB11 ZCCHC9

Column: supp_gr.191452.115_Supplemental_Table_5.xlsx-PLX-sgRNAs_targeting_genes_positively_selected_upon_PLX_treatment
Caption: Supplemental Material
Genes (6): CUL3 MED12 NF1 NF2 TADA1 TADA2B

Column: supp_gr.191452.115_Supplemental_Table_5.xlsx-alpha_toxin-sgRNAs_targeting_genes_positively_selected_upon_alpha_toxin_treatment
Caption: Supplemental Material
Genes (8): DPM3 PGAP2 PIGA PIGB PIGM PIGO PIGP PIGX

Column: supp_gr.191452.115_Supplemental_Table_5.xlsx-6TG-sgRNAs_targeting_genes_positively_selected_upon_6TG_treatment
Caption: Supplemental Material
Genes (5): HPRT1 MLH1 MSH2 MSH6 PMS2

Column: supp_gr.191452.115_Supplemental_Table_5.xlsx-anthrax_toxin-sgRNAs_targeting_genes_positively_selected_upon_anthrax_toxin_treatment
Caption: Supplemental Material
Genes (5): ANTXR1 CD81 FZD10 PECR PLXNA1

Column: supp_gr.191452.115_Supplemental_Table_6.xlsx-CRISPRi_neg_select_efficient-efficient_sgRNAs_targeting_negatively_selected_genes_in_CRISPRi
Caption: Supplemental Material
Genes (493): AAMP AARS1 ACTL6A ACTR10 ADSL ANAPC4 ANAPC5 AQR ARCN1 ASCC3 ATF5 ATP1A1 ATP5F1B ATP6V1A ATP6V1B2 ATP6V1C1 ATR AURKB BCAS2 BCCIP BDP1 BIRC5 BMS1 BNIP1 BUB3 BUD13 C12orf60 CAD CARF CASP8AP2 CCDC157 CCDC174 CCT2 CCT3 CCT4 CCT6A CDC16 CDC20 CDC23 CDC26 CDC27 CDC5L CDC73 CDCA8 CENPA CENPC CENPE CENPI CENPP CENPT CEP192 CHAF1A CHAF1B CHMP2A CHMP3 CHMP6 CIT CLNS1A CLSPN CLTC CMAS COG3 COPB1 COPB2 COPS6 COPZ1 COX11 CPSF1 CPSF2 CSE1L CSTF1 CTDP1 CTNNBL1 CWC15 CWC22 DARS1 DBR1 DCTN3 DDX21 DDX23 DDX24 DDX27 DDX54 DDX56 DERL2 DHODH DHX15 DHX16 DHX8 DKC1 DLST DMAP1 DNA2 DNAJA3 DNAJC17 DNAJC19 DNTTIP2 DONSON DSN1 DUT DYNC1H1 DYNC1I2 DYNLRB1 EBNA1BP2 ECT2 EEF1G EEF2 EFR3A EFTUD2 EIF2B2 EIF2B3 EIF2B4 EIF2B5 EIF3A EIF3E EIF3F EIF3G EIF3H EIF4E EIF4G1 EIF4G2 EIF5B EIF6 EMG1 ESF1 ESPL1 EXOC4 EXOSC2 EXOSC3 EXOSC5 EXOSC6 FARSA FARSB FBL FCF1 FDPS FIP1L1 FIS1 FSAF1 FTSJ3 GART GATA1 GATB GBF1 GEMIN5 GFER GINS1 GNE GNL2 GNPAT GPN2 GPN3 GTF2B GTF2H4 GTPBP4 HAUS1 HAUS4 HAUS5 HAUS7 HEATR1 HJURP HMGCS1 HSD17B10 HSD17B12 HSPA9 IARS2 IMMT IMPDH2 INCENP INTS3 INTS4 INTS8 INTS9 IPO13 KANSL2 KCTD10 KIF23 KNL1 LDB1 LLGL2 LSM2 LSM5 LSM6 LTO1 LTV1 MARS2 MCM10 MCM2 MCM3 MCM4 MCM6 MED1 MED10 MED11 MED12 MED14 MED17 MED18 MED19 MED21 MED22 MED27 MED30 MED7 METAP2 METTL16 MFAP1 MICOS10 MIS12 MIS18A MIS18BP1 MMS22L MNAT1 MPHOSPH6 MRPL10 MRPL17 MRPL19 MRPL22 MRPL24 MRPL34 MRPL35 MRPL39 MRPS14 MRPS18A MRPS2 MRPS27 MRPS33 MRPS35 MRPS5 MRPS9 MTHFD1 MTOR MTPAP MVD MYBBP1A MYBL2 NAA25 NAA38 NAE1 NAT10 NBAS NCBP2 NDUFA1 NDUFAB1 NDUFAF5 NEDD1 NIFK NIP7 NKAP NLE1 NMD3 NOC3L NOL11 NOL6 NOL8 NOP10 NOP2 NOP58 NPAT NRDE2 NSRP1 NUBP1 NUDC NUDT21 NUF2 NUP160 NUP205 NUP54 NUP58 NUP62 NUP93 NVL OGDH ORC5 OXA1L PABPN1 PAF1 PARS2 PDCD11 PES1 PFDN2 PHB1 PHB2 PHF5A PLRG1 PMF1 PMPCB PNISR PNPT1 POLA1 POLD3 POLG2 POLR1D POLR1E POLR1F POLR1G POLR2A POLR2B POLR2G POLR2H POLR2I POLR2K POP5 PRELID3B PRPF18 PRPF19 PRPF3 PRPF4 PRPF8 PSMA1 PSMA3 PSMA5 PSMA7 PSMC1 PSMC2 PSMC4 PSMD1 PSMD4 PSMD6 PSMD7 PWP2 RABGGTB RACGAP1 RAD51 RBM22 RBM28 RBM8A RBMX RBMX2 RCL1 REXO2 RFC3 RFC4 RFC5 RIOK2 RMP64 RNF113A RPA1 RPA2 RPAP1 RPAP2 RPL10 RPL10A RPL11 RPL12 RPL14 RPL15 RPL17 RPL19 RPL21 RPL23 RPL26 RPL27 RPL27A RPL28 RPL3 RPL30 RPL31 RPL32 RPL34 RPL36 RPL38 RPL39 RPL4 RPL5 RPL6 RPL7A RPL8 RPL9 RPLP1 RPLP2 RPP30 RPP40 RPS13 RPS14 RPS15A RPS18 RPS19BP1 RPS20 RPS23 RPS24 RPS27 RPS27A RPS29 RPS4X RPS5 RPS6 RPTOR RRM2 RRN3 RRP12 RRS1 RTCB RTRAF RUVBL1 SAMM50 SCFD1 SCO1 SDAD1 SEC13 SEC61A1 SEH1L SF3B2 SGO1 SKIC2 SLC25A27 SMC1A SMC2 SMN1 SMN2 SMU1 SNRNP200 SNRNP48 SNRPB SNRPD1 SNRPF SNRPG SNW1 SPC24 SPC25 SPCS3 SPDL1 SPOUT1 SRBD1 SRFBP1 SRRT SRSF1 SSBP1 SUPT5H SUPT6H SUPV3L1 TAF1 TAF2 TAF8 TAMM41 TANGO6 TARS2 TBCD TCERG1 TCP1 THG1L THOC7 TICRR TIMELESS TONSL TOP2A TP53I11 TPX2 TRAPPC5 TREX2 TRMT10C TSEN2 TSR2 TTC1 TTC27 TTI1 TTK TUBG1 TUBGCP3 TUBGCP4 TUBGCP5 TXN UBA1 UBA3 UMPS USP39 UTP15 UTP20 UTP3 UTP4 UTP6 VARS1 VARS2 VPS13D VPS29 VPS35 VPS54 WBP11 WDR3 WDR33 WDR36 WDR43 WDR5 WDR70 WDR75 XRCC5 XRCC6 XRN2 ZC3H8 ZCCHC9 ZMAT2 ZNF574 ZNHIT6

Column: supp_gr.191452.115_Supplemental_Table_6.xlsx-CRISPRi_neg_select_inefficient-inefficient_sgRNAs_targeting_negatively_selected_genes_in_CRISPRi
Caption: Supplemental Material
Genes (481): AAMP AARS1 ACTL6A ACTR10 ADSL ANAPC4 ANAPC5 AQR ARCN1 ASCC3 ATF5 ATP1A1 ATP5F1B ATP6V1A ATP6V1B2 ATP6V1C1 ATR AURKB BCAS2 BCCIP BDP1 BIRC5 BMS1 BNIP1 BUB3 BUD13 C12orf60 CAD CARF CASP8AP2 CCDC157 CCDC174 CCT2 CCT3 CCT4 CCT6A CDC16 CDC20 CDC23 CDC26 CDC27 CDC5L CDC73 CDCA8 CENPA CENPC CENPE CENPP CENPT CEP192 CHAF1A CHAF1B CHMP2A CHMP3 CHMP6 CIT CLNS1A CLSPN CLTC CMAS COG3 COPB1 COPB2 COPS6 COPZ1 COX11 CPSF1 CPSF2 CSE1L CSTF1 CTDP1 CTNNBL1 CWC15 CWC22 DARS1 DBR1 DCTN3 DDX21 DDX23 DDX24 DDX27 DDX54 DDX56 DERL2 DHODH DHX15 DHX16 DHX8 DKC1 DLST DMAP1 DNA2 DNAJA3 DNAJC17 DNTTIP2 DONSON DSN1 DUT DYNC1H1 DYNC1I2 DYNLRB1 EBNA1BP2 ECT2 EEF1G EEF2 EFR3A EFTUD2 EIF2B2 EIF2B3 EIF2B4 EIF2B5 EIF3A EIF3E EIF3F EIF3G EIF3H EIF4E EIF4G1 EIF4G2 EIF5B EIF6 EMG1 ESF1 ESPL1 EXOC4 EXOSC2 EXOSC3 EXOSC5 EXOSC6 FARSA FARSB FBL FCF1 FDPS FIP1L1 FIS1 FSAF1 FTSJ3 GART GATB GBF1 GEMIN5 GFER GINS1 GNE GNL2 GNPAT GPN2 GPN3 GTF2B GTF2H4 GTPBP4 HAUS1 HAUS4 HAUS5 HAUS7 HEATR1 HJURP HMGCS1 HSD17B10 HSD17B12 HSPA9 IARS2 IMMT IMPDH2 INCENP INTS3 INTS4 INTS8 INTS9 IPO13 KANSL2 KCTD10 KIF23 KNL1 LDB1 LLGL2 LSM2 LSM5 LTO1 LTV1 MARS2 MCM10 MCM2 MCM3 MCM4 MCM6 MED1 MED10 MED11 MED12 MED14 MED17 MED18 MED19 MED22 MED27 MED30 MED7 METAP2 METTL16 MFAP1 MICOS10 MIS12 MIS18A MIS18BP1 MMS22L MPHOSPH6 MRPL17 MRPL19 MRPL22 MRPL24 MRPL34 MRPL35 MRPL39 MRPS14 MRPS18A MRPS2 MRPS27 MRPS33 MRPS35 MRPS5 MRPS9 MTHFD1 MTOR MTPAP MVD MYBBP1A MYBL2 NAA25 NAA38 NAE1 NAT10 NBAS NCBP2 NDUFA1 NDUFAB1 NDUFAF5 NEDD1 NIFK NIP7 NKAP NLE1 NMD3 NOC3L NOL11 NOL6 NOL8 NOP10 NOP2 NOP58 NPAT NRDE2 NSRP1 NUBP1 NUDC NUDT21 NUF2 NUP160 NUP205 NUP54 NUP58 NUP62 NUP93 NVL OGDH ORC5 OXA1L PABPN1 PARS2 PDCD11 PES1 PFDN2 PHB1 PHB2 PHF5A PLRG1 PMF1 PMPCB PNISR PNPT1 POLA1 POLD3 POLG2 POLR1D POLR1E POLR1F POLR1G POLR2A POLR2B POLR2G POLR2H POLR2K POP5 PRELID3B PRPF18 PRPF19 PRPF4 PRPF8 PSMA1 PSMA3 PSMA5 PSMA7 PSMC1 PSMC2 PSMC4 PSMD1 PSMD4 PSMD6 PSMD7 PWP2 RABGGTB RACGAP1 RAD51 RBM22 RBM28 RBM8A RBMX RBMX2 RCL1 REXO2 RFC3 RFC4 RFC5 RIOK2 RMP64 RNF113A RPA1 RPA2 RPAP1 RPAP2 RPL10 RPL10A RPL11 RPL12 RPL14 RPL15 RPL17 RPL19 RPL21 RPL23 RPL26 RPL27 RPL27A RPL28 RPL3 RPL30 RPL31 RPL32 RPL34 RPL36 RPL38 RPL39 RPL4 RPL5 RPL6 RPL7A RPL8 RPL9 RPLP1 RPLP2 RPP30 RPP40 RPS13 RPS14 RPS15A RPS18 RPS19BP1 RPS20 RPS23 RPS24 RPS27 RPS27A RPS29 RPS4X RPS5 RPS6 RPTOR RRM2 RRN3 RRP12 RRS1 RTCB RTRAF RUVBL1 SAMM50 SCFD1 SCO1 SDAD1 SEC13 SEC61A1 SEH1L SF3B2 SGO1 SKIC2 SLC25A27 SMC1A SMC2 SMN1 SMN2 SMU1 SNRNP200 SNRNP48 SNRPB SNRPD1 SNRPG SNW1 SPC24 SPCS3 SPDL1 SPOUT1 SRBD1 SRFBP1 SRRT SRSF1 SSBP1 SUPT5H SUPT6H SUPV3L1 TAF1 TAF2 TAF8 TAMM41 TANGO6 TARS2 TBCD TCERG1 TCP1 THG1L THOC7 TICRR TIMELESS TONSL TOP2A TP53I11 TPX2 TRAPPC5 TREX2 TRMT10C TSEN2 TSR2 TTC1 TTC27 TTI1 TTK TUBG1 TUBGCP3 TUBGCP4 TUBGCP5 TXN UBA1 UBA3 UMPS USP39 UTP15 UTP20 UTP3 UTP4 UTP6 VARS1 VARS2 VPS13D VPS29 VPS35 VPS54 WBP11 WDR3 WDR33 WDR36 WDR43 WDR5 WDR70 WDR75 XRCC5 XRCC6 XRN2 ZC3H8 ZCCHC9 ZMAT2 ZNF574 ZNHIT6

Column: supp_gr.191452.115_Supplemental_Table_6.xlsx-CRISPRi_pos_select_efficient-efficient_sgRNAs_targeting_positively_selected_genes_upon_CTx-DTA_treatment_in_CRISPRi
Caption: Supplemental Material
Genes (50): ATP5PB ATP6V1A ATP6V1B2 ATP6V1C1 ATP6V1E1 ATP6V1G1 B3GALT4 B4GALNT1 CANX CCNK CDK12 COG1 COG3 COG6 COG7 COG8 CSTF1 CSTF3 CTDSPL2 CYB5B CYP2A13 DNAJC24 DPH1 DPH2 DPH5 DPH6 DPY30 FIP1L1 FUT4 LSM6 MAD2L2 NIP7 NMNAT1 NUDT21 RBBP5 RNF20 RPRD1B RPRD2 SEL1L SLC35A2 ST3GAL5 SYVN1 TM9SF2 TRAPPC11 UNC50 VPS13B VPS29 VPS53 VPS54 WDR7

Column: supp_gr.191452.115_Supplemental_Table_6.xlsx-CRISPRi_pos_select_inefficient-inefficient_sgRNAs_targeting_positively_selected_genes_upon_CTx-DTA_treatment_in_CRISPRi
Caption: Supplemental Material
Genes (45): ATP5PB ATP6V1A ATP6V1B2 ATP6V1C1 ATP6V1E1 ATP6V1G1 CANX CCNK CDK12 COG1 COG3 COG6 COG7 COG8 CSTF1 CSTF3 CTDSPL2 CYB5B CYP2A13 DNAJC24 DPH1 DPH2 DPH5 FIP1L1 LSM6 MAD2L2 NIP7 NMNAT1 NUDT21 RBBP5 RNF20 RPRD1B RPRD2 SEL1L SLC35A2 ST3GAL5 SYVN1 TM9SF2 TRAPPC11 UNC50 VPS13B VPS29 VPS53 VPS54 WDR7

Column: supp_gr.191452.115_Supplemental_Table_6.xlsx-CRISPRa_efficient-efficient_sgRNAs_targeting_negatively_selected_genes_in_CRISPRa
Caption: Supplemental Material
Genes (48): AHR ARID1A ATL1 BAK1 BCL2L11 CDKN1A CDKN1C CEBPA CEBPE COL1A1 COL2A1 CTSD DOC2A DUSP9 FOXA1 FOXL2 FOXL2NB FOXO4 GKAP1 HES7 HNF4A HOXA13 HOXC13 HSPD1 IER5L IGDCC3 IKZF3 KIF18B NIN NIT1 NR5A1 OTOP2 PLK4 PLXNA3 POU4F3 PRDM1 PRTG PTPN1 RHOXF2 RHOXF2B RIPK2 RNF182 SLC4A1 SNAI1 SPI1 TGFBR2 TP73 ZBTB10

Column: supp_gr.191452.115_Supplemental_Table_6.xlsx-CRISPRa_inefficient-Inefficient_sgRNAs_targeting_negatively_selected_genes_in_CRISPRa
Caption: Supplemental Material
Genes (48): AHR ARID1A ATL1 BAK1 BCL2L11 BRF2 CDKN1A CEBPA CEBPE COL1A1 COL2A1 CTSD DOC2A DUSP9 FOXA1 FOXL2 FOXL2NB FOXO4 GKAP1 HES7 HNF4A HOXA13 HOXC13 HSPD1 IER5L IFI6 IGDCC3 IKZF3 KIF18B NIN NIT1 NR5A1 OTOP2 PLK4 PLXNA3 POU4F3 PRDM1 PRTG PTPN1 RHOXF2 RHOXF2B RIPK2 RNF182 SLC4A1 SNAI1 SPI1 TP73 ZBTB10
